Source: Rummagene, which extracts columns of genes from supplementary tables. Genes are given as human symbols even where the study used another organism, and not in the table's order.

Genes (19): ACE AGT CEP68 CMA1 FLG HLA-DPB1 HLA-DRB1 HLA-G HP IL10 IL18 IL4 KIT LIMD1 NAT2 NLRP3 STAT3 STAT6 TPSAB1
Column: 12016_2025_Article_9069.nxml-Table_1-Gene_symbol

Genes (6): HVCN1 NSD2 PCGF6 RPL7 TAB2 ZNF121
Column: 12016_2025_Article_9069.nxml-Table_3-Differentially_methylated_positions

Paper: PMC12208967
